Source: Rummagene, which extracts columns of genes from supplementary tables. Genes are given as human symbols even where the study used another organism, and not in the table's order.

Genes (11): PER3 PER2 NPAS2 CRY2 CSNK1E BMAL1 CRY1 CLOCK TIMELESS RORA PER1
Column: fendo-10-00104.nxml--Circadian_gene
Caption: molecular cancer epidemiology have unveiled a large quantity of polymorphisms affecting the clock genes (**Table 1**)  Genetic association between circadian clock polymorphisms and different endocrine-related cancersARNTLCLOCKCRY1CRY2CSNK1ENPAS2PER1PER2PER3RORATIMELESS

Paper: PMC6401647
